Paper: PMC6006706
Gene lists read by software from the paper's tables and supplementary files (Rummagene). Names were converted to human gene symbols, whatever the organism studied; row order is not kept.

Column: 40425_2018_Article_357.nxml--Gene
Caption: 2b, desmoplastic stromal reaction and necrosis (Fig. 2c). Immunohistochemical staining was positive for cytokeratin AE**1**  Tumor genomic next generation sequencing (NGS) study reveals mutations in several genes, including somatic mutations in genes mutated in the sebaceous carcinoma COSMIC dataset (in bold)LRP1BCCND1TET2TP53FANCAFGF6MYST3KRASRBM10METFGFR3FLT4ROS1TERTWT1MYCZNF703c11orf30FLCNTNFAIP3
Genes (13): CCND1 FANCA FGF6 FLCN FLT4 KAT6A LRP1B MYC RBM10 ROS1 TERT WT1 ZNF703
